Source: Rummagene, which extracts columns of genes from supplementary tables. Genes are given as human symbols even where the study used another organism, and not in the table's order.

Genes (872): AASDH, AATF, ABCF1, ABHD3, ABI3BP, ACBD6, ACTB, ACTG1, ADCY9, ADGRA3, ADIPOR2, ADPGK, AGO2, AGTPBP1, AIFM2, AK6, AKAP10, ALAS1, ALG8, AMFR, ANKIB1, ANKMY1, ANKRD11, ANKRD13C, APBB2, APLP2, APMAP, APPBP2, ARCN1, ARF3, ARFGEF2, ARHGAP10, ARHGAP12, ARHGAP5, ARHGEF11, ARHGEF12, ARID2, ARL13B, ARL3, ARL6IP1, ARPC2, ARRDC4, ASCC3, ASH1L, ASPHD1, ASXL1, ATAD2, ATAD2B, ATF7IP, ATP13A3, ATP5F1C, ATP8A1, ATP8B1, ATRX, ATXN10, ATXN2, ATXN2L, ATXN7, AVL9, AXIN1, AXIN2, BABAM1, BACH1, BARD1, BAZ1A, BBS9, BCAP31, BDP1, BIRC6, BLM, BLOC1S3, BLTP1, BLTP2, BMAL2, BPTF, BRIP1, BRWD1, BTAF1, BUD23, C1QL1, C1orf116, C2orf42, C6orf136, CA10, CACNA1C, CADPS2, CAMSAP1, CAMTA1, CANX, CAPN7, CARHSP1, CARS1, CARS2, CASP8AP2, CCAR1, CCDC126, CCDC134, CCDC91, CCNB1, CCNI, CCSER2, CCT2, CCT3, CCT6A, CD226, CD2AP, CDC42BPA, CDC42BPB, CDC73, CEBPZOS, CENPK, CEP128, CEP192, CEP350, CEP70, CEP72, CERS6, CHAF1A, CHD2, CHD6, CHD7, CHRNA3, CHSY1, CIAO3, CIMIP6, CKAP5, CLASP1, CLASP2, CLNS1A, CLPX, CLTC, CMTM7, CNOT10, CNOT6, COA1, COG7, COMMD1, COP1, COPS2, CPLANE1, CREBBP, CREBL2, CREM, CRIM1, CRISP2, CRKL, CRPPA, CS, CSE1L, CSNK1G3, CTDP1, CTPS2, CUL2, CWF19L1, CWH43, CYC1, CYTH1, CYYR1, DAP, DARS2, DBP, DCTD, DCTN2, DCUN1D4, DDB1, DDX1, DDX3X, DDX3Y, DDX42, DDX60, DEGS1, DEK, DENND1A, DENND4C, DHCR24, DHX16, DHX34, DHX8, DIAPH3, DIS3, DKC1, DMXL1, DNAH1, DNAJC1, DNMT1, DOCK1, DOCK4, DOCK5, DOCK8, DOT1L, DPF2, DPP6, DRICH1, DROSHA, DTL, DUSP5, DYNC1LI1, DYNC2I1, DYRK2, DYSF, E2F7, EARS2, ECI1, ECPAS, EED, EHMT1, EIF3B, EIF3J, EIF4G3, ELF2, ELP3, EMC2, ENOPH1, EPB41L2, EPB41L5, EPCAM, EPHB4, ERBB4, ERBIN, ERCC6L2, ERI3, ESCO2, ESRP1, ESYT2, ETAA1, EVI5, EVL, EXD2, EXOSC1, EXOSC7, EYA1, EZH2, FAM120A, FAM13B, FAM168B, FAM171A1, FAM53B, FANCL, FAR1, FARP2, FARSA, FAT1, FBXL17, FBXW4, FBXW7, FER, FEZ2, FGD4, FHIT, FIBP, FIP1L1, FKBP3, FKBP8, FLNB, FMNL2, FNBP4, FNTA, FOCAD, FOXJ2, FOXK2, FRAS1, FUT8, GALNT3, GALNT7, GALNTL6, GANAB, GARRE1, GDI2, GEMIN5, GFPT1, GGNBP2, GK5, GLIS2, GLIS3, GNL3, GOLGA1, GOLM1, GOLM2, GOLPH3, GOSR1, GPBP1L1, GRHL2, GRHPR, GRK3, GSK3B, GYG1, H3C12, HADHA, HBS1L, HDAC11, HDGFL3, HELQ, HERC2, HIBADH, HINT3, HIPK3, HMGCS1, HMGXB4, HNRNPA2B1, HNRNPUL1, HOMER1, HOMER2, HOOK3, HP1BP3, HPS5, HSPA4, HSPA9, HTT, HUWE1, IARS1, IBTK, IDE, IFNGR2, IFT140, IFTAP, IGF2R, IGFN1, IKZF4, IL33, IL6ST, ILF2, ILKAP, IMMT, INO80, INSR, INTS2, IPO7, IQGAP1, IRAK4, ISOC1, ITPR2, KANSL1, KANSL2, KCMF1, KCND3, KCTD15, KCTD3, KDM1A, KDM1B, KDM4B, KIAA1958, KIF15, KIF16B, KIF21B, KIF26A, KIF4A, KLHDC4, KLHL18, KLHL8, KLHL9, KMT2C, KMT2D, KRABD5, KRAS, KRR1, LAMB2, LARGE1, LARP4B, LDAH, LDLR, LDLRAP1, LHFPL2, LIF, LINS1, LLPH, LMBR1, LMBR1L, LNPK, LPAR1, LPGAT1, LRBA, LRCH3, LRP6, LRPPRC, LRRC4C, LRRC8B, LSM14A, LYPLAL1, LZIC, MACF1, MAN1A1, MAN1A2, MAN2A1, MAP2K1, MAP3K1, MAP3K13, MAP3K4, MAPK9, MARK4, MAST2, MCM10, MCM6, ME1, MED1, MED13L, MED17, MELK, MEMO1, METRNL, MGA, MGAT5, MIA2, MIB1, MID2, MIGA1, MINAR1, MINPP1, MIOS, MITD1, MLC1, MLEC, MLH3, MLLT3, MLLT6, MMP20, MPHOSPH8, MPHOSPH9, MPP7, MPZL1, MRPL47, MRRF, MTCL1, MTDH, MTHFD1L, MTOR, MTR, MTREX, MTUS1, MTX2, MUC2, MUC6, MYB, MYH9, MYO10, MYO1B, MYO5B, MYO7A, MYO9B, MYT1L, N4BP1, NAA30, NAB1, NADK2, NARS2, NBEA, NCAPD2, NCAPG2, NCBP1, NCEH1, NCOA3, NCOA6, NDC1, NDUFA10, NDUFAF6, NEIL3, NEURL1, NF1, NFATC3, NFU1, NKAIN3, NKIRAS1, NLK, NMD3, NMRAL1, NOL9, NOLC1, NOMO2, NOP14, NOP58, NOPCHAP1, NPEPPS, NPM1, NPRL3, NRXN1, NSRP1, NUDC, NUDT12, NUP107, NUP153, NUP155, NUP160, NUP205, NUP50, NUP54, NUP98, OMA1, OR11H12, OR5K4, PABPC1, PACRGL, PAFAH1B1, PAK2, PAPOLG, PAPSS1, PARD3, PARD3B, PARP16, PATJ, PCCA, PCCB, PCMTD1, PCNT, PCNX1, PCNX2, PCSK6, PCSK7, PDAP1, PDIA3, PDS5A, PDS5B, PERP, PET117, PEX13, PEX6, PGLS, PHC3, PHF14, PHF3, PHGDH, PHIP, PHKB, PHLPP1, PIK3CB, PIK3R1, PKHD1, PKN2, PLCE1, PLEKHG1, PLOD2, PLPBP, PMS1, PMS2, PNN, POGLUT3, POLB, POLI, POLR1A, POLR1E, POLR2A, POMT2, POPDC1, PPARG, PPFIA1, PPFIBP2, PPIL4, PPM1D, PPM1F, PPP1R21, PPP1R9A, PPP6R3, PRAC1, PRELID2, PRIM1, PRKCI, PRKD3, PRKDC, PRRC2B, PRRC2C, PSAT1, PSEN1, PSMA7, PSMC3, PSMD1, PSME3, PSMG1, PTCD3, PTEN, PTGFRN, PTK2, PUF60, PUM1, PUM2, PUM3, PUS7, QRSL1, QTGAL, RAB11FIP1, RAB37, RAB3B, RAB3IP, RACGAP1, RAD23B, RAD50, RAD54L2, RALBP1, RAN, RANBP10, RANBP9, RAP1GDS1, RARS1, RASA2, RASEF, RASSF3, RBBP8NL, RBFOX1, RBM23, RBM26, RBM3, RBM33, RBM39, RBM6, RBMS1, RCL1, RERE, RFC4, RFC5, RFPL4A, RFWD3, RGS10, RHBDD1, RHOBTB3, RIC1, RIC8B, RILPL1, RNF13, RNF138, RNF144A, RNF168, RNF4, RNGTT, RNMT, RPA1, RPAP3, RPH3AL, RPL11, RPL27A, RPS15A, RPS5, RPS6KA2, RPS6KC1, RPUSD1, RSBN1, RSBN1L, RSF1, RSL1D1, RSPRY1, RSRC1, RTN4, RTN4IP1, RYK, SAFB2, SCAF8, SCAPER, SCFD1, SCYL2, SDC4, SDCCAG8, SDF4, SDHAF2, SEC11A, SEC24B, SEC62, SEC63, SEL1L3, SELENOI, SENP6, SEPSECS, SERHL2, SERINC3, SETD2, SETD5, SETDB2, SETX, SIPA1L1, SIRT5, SKA3, SLC12A2, SLC25A13, SLC25A33, SLC25A36, SLC35B3, SLC35F2, SLC36A1, SLC37A3, SLC41A2, SLC45A4, SLC7A6, SLC9A8, SLC9B2, SLC9D1, SLMAP, SMAD2, SMAP1, SMARCA5, SMARCC1, SMC1A, SMC3, SMOC2, SMURF2, SNRK, SNRNP48, SNX11, SNX13, SNX14, SNX25, SNX5, SNX7, SNX9, SOAT1, SOCS7, SORCS2, SOX4, SPAG5, SPAG9, SPAST, SPG11, SPICE1, SPIDR, SPIRE1, SPRY3, SRBD1, SRCAP, SRSF4, SS18, SSB, STAG1, STARD10, STK35, STK38, STK40, STT3B, STX17, STX18, STXBP2, SUDS3, SUGP1, SUGT1, SUPT3H, SUV39H2, SYNJ1, TACC1, TAOK1, TASOR, TASP1, TAX1BP1, TBC1D1, TBC1D30, TBC1D32, TBCD, TBCEL, TCF7L1, TEAD1, TERF2, TEX35, TGFBR2, TGOLN2, THADA, THOC1, THSD1, TIAM1, TM9SF3, TMCC1, TMED2, TMEM109, TMEM120B, TMEM128, TMEM138, TMEM165, TMEM245, TMEM268, TMPO, TNFRSF10B, TNFRSF21, TNKS, TNPO3, TNS3, TNS4, TOM1L1, TOP3A, TPCN1, TPT1, TRA2B, TRABD, TRABD2A, TRAPPC9, TRIM33, TRIP11, TRPC1, TRRAP, TSN, TSR1, TSTD2, TTC27, TTC34, TTC7B, TTI1, TUBGCP3, TULP4, TUT4, U2SURP, UBA2, UBAP2, UBE2G1, UBE3C, UBE4B, UBQLN1, UBR3, UBXN4, UBXN7, UGGT2, UGP2, UHRF2, USP25, USP3, USP33, USP34, USP40, USP42, USP45, USP49, USP53, UTP18, UTRN, VAMP3, VANGL1, VAPA, VAPB, VEZT, VMP1, VPS13C, VPS33B, VPS36, VRK1, WASHC4, WDR27, WDR43, WDR62, WDSUB1, WWC1, WWOX, XPNPEP3, XPO1, XPO6, XRN2, XXYLT1, YARS1, YIPF4, YIPF5, YIPF7, ZBTB16, ZBTB17, ZBTB35, ZBTB44, ZC3H6, ZC3H7A, ZC3H7B, ZFAND6, ZFP2, ZFP57, ZFYVE26, ZGRF1, ZKSCAN1, ZMIZ1, ZMYM4, ZNF148, ZNF236, ZNF266, ZNF292, ZNF398, ZNF44, ZNF608, ZNF609, ZNF706, ZNF716, ZNF766, ZNF81, ZNF83, ZNF91, ZRANB1, ZUP1, ZZEF1, ZZZ3
Column: srep37982-s2.xls-DLD1_exo_3_txt-gene
Caption: Supplementary Table S3

Paper: PMC5125100 (part 4 of 4)
